Paper: PMC13683050
Source: Rummagene, which extracts columns of genes from supplementary tables. Genes are given as human symbols even where the study used another organism, and not in the table's order.

Column: 41388_2026_3981_MOESM1_ESM.docx-3-KHDRBS1
Genes (25): TRIM37, ISCA1, EMD, HROB, LMO7, HNRNPH3, YWHAQ, SYCP2L, C3, MXRA5, CCDC144A, GNB1, PCMT1, NCAPD3, GOLT1B, MAPRE1, KIF26A, PLP2, RACK1, PGAM5, HNRNPU, CKM, HMGA2, C4A, TIMM50
